Source: Rummagene, which extracts columns of genes from supplementary tables. Genes are given as human symbols even where the study used another organism, and not in the table's order.

Genes (5): HLA-DRA, CIITA, GAPDH, CEBPA, ACTB
Column: mmc1.docx-4-Gene_ID_Ensembl

Paper: PMC13718837
